Paper: PMC10043283
Gene lists read by software from the paper's tables and supplementary files (Rummagene). Names were converted to human gene symbols, whatever the organism studied; row order is not kept.

Column: 41467_2023_37450_MOESM7_ESM.xlsx-Supplementary_Fig_2e-Unnamed_1; 41467_2023_37450_MOESM7_ESM.xlsx-Supplementary_Fig_2i-Unnamed_1
Genes (6): CDH1, FN1, HAVCR1, SNAI1, SNAI2, VIM

Column: 41467_2023_37450_MOESM3_ESM.xlsx-Sheet1-Gene
Caption: Upon TGFβ stimulation, the TGF-β type I (activin receptor-like kinases **1**)  Supplementary Data 1
Genes (289): A2M, ACAT2, ACIN1, ACO2, ADH5, AGO2, ALYREF, ANP32B, AP2S1, APRT, AQR, ARL8A, ATAD1, ATP5MK, ATP5PB, BCAS2, BCLAF1, BIN1, BSG, BTF3, BUD23, C3, C4A, CAAP1, CARHSP1, CASP14, CCAR2, CCDC47, CCDC66, CCDC9, CCDC9B, CD109, CD151, CDC40, CDC5L, CDV3, CHERP, CHMP2A, CKS1B, COL1A1, COX5B, CPM, CPSF1, CRNKL1, CUL1, CWC22, CYB5A, CYCS, DCD, DDX23, DDX39B, DHX8, DNAJB12, DNAJB6, DPP4, DUT, EFTUD2, EIF3G, EIF3J, EIF3M, EIF4A3, EIF4E2, ELOC, EPCAM, ERH, ESYT2, FABP5, FAM168A, FBRSL1, FKBP1A, FMR1, FUBP3, FXR1, FXR2, FYTTD1, G3BP1, G3BP2, GALE, GLO1, H2BC26, HAT1, HCFC1, HDGF, HK1, HNRNPC, HNRNPDL, HNRNPK, HSPA4, HSPE1, IDH3B, IGF2R, IK, ISY1, JUNB, KATNAL2, KHSRP, KPNA3, LANCL2, LGALS3BP, LIMD2, LSM14B, LSM2, LSM3, LSM6, LSM8, LTN1, LUC7L3, MAGOH, MARK3, MCAM, MCFD2, MDH1, METAP2, METTL22, MORF4L2, MOV10, MRPL11, MTCL1, MTHFD2, MTREX, MYEF2, NAA10, NCBP1, NCBP3, NDUFA9, NEB, NEDD8, NEU1, NME1, NME2, NMNAT1, NOP10, NOP2, NUCKS1, OBSL1, OXSR1, PABPN1, PCYT1A, PDCD6IP, PDXK, PEBP1, PFDN2, PGAM5, PGRMC2, PHRF1, PLIN3, PMPCB, PNN, POLDIP3, POLR2B, POLR2C, POLR2D, POLR2I, POLR2L, PPIE, PPIH, PPIL3, PPIL4, PPP3CA, PRC1, PRPF19, PRPF4, PRPF8, PRRC2A, PSMA1, PSMA2, PSMA4, PSMA6, PSMB4, PSMB6, PSMB7, PTMA, PTPN1, PURA, PURB, QPRT, RALY, RBBP6, RBM12B, RBM15, RBM22, RBM25, RBM33, RBM8A, RLIG1, RMDN3, RNF2, RNPS1, RPL36, S100A16, S100A6, S100A8, S100A9, SAFB2, SAP18, SARNP, SART1, SCAF1, SEC11A, SEC16A, SERPINB1, SERPINE1, SET, SF3A1, SF3A2, SF3A3, SF3B1, SF3B2, SF3B3, SF3B5, SFXN1, SH3BGRL, SHFL, SLC25A4, SMNDC1, SMU1, SNRNP200, SNRNP40, SNRNP70, SNRPA1, SNRPD1, SNRPD2, SNRPD3, SNW1, SNX2, SOD1, SOD2, SON, SPCS2, SPOP, SRM, SRRM1, SRSF1, SRSF10, SRSF7, SRSF9, STMN1, STXBP2, SUB1, SUMO1, SUMO4, TALDO1, TBCA, TES, TGFBR1, THOC1, THOC2, THOC3, THOC5, THOC6, THOC7, THRAP3, TIAL1, TIMM13, TIMM8A, TIMM8B, TK1, TMA16, TMEM192, TMSB10, TMSB4X, TOMM40, TPM2, TRA2A, TRA2B, TRIM21, TXNL1, TXNRD1, UBE2V2, UBL5, UBQLN1, UPF3B, UQCRB, USP9X, UTP6, VAX2, VDAC3, VIRMA, VPS4B, WDR11, WDR12, WTAP, ZBTB2, ZBTB25, ZC3H11A, ZC3H13, ZC3H14, ZNF638, ZYX
